Source: Rummagene, which extracts columns of genes from supplementary tables. Genes are given as human symbols even where the study used another organism, and not in the table's order.

Genes (26): RANGAP1, ATP2B3, WDR4, ATP6AP1, RAB39B, GATD3, FTCD, NONO, AP1S2, PPP1R3F, SPAG4, UBQLN2, BLCAP, PANX2, KCNJ4, PI4KA, PNMA3, DENND6B, MIEF1, TOMM40, SBF1, PDZD4, PCP4, PPP2R1A, UQCC1, ATP6AP2
Column: elife-70779-fig8-data2.xlsx-Raw_enrichment_results-Unnamed_2854
Caption: of the adjusted p-value of each term. See also Figure 8—source data 1 and **Figure 8—source data 2**  Enrichment results of the genes in the consensus module (colored ‘turquoise’)

Genes (27): CACNA1I, NNAT, SYAP1, PNCK, AIRE, SPIN3, SPAG4, ZNF610, USP27X, TMLHE, RTL5, PPP6R2, SERPIND1, MAPK8IP2, PKNOX1, DENND6B, GDI1, CASK, JOSD1, CLPTM1, L1CAM, PRDM15, RBM12, ZC3H7B, SPATC1L, TMSB4Y, PNMA6A
Column: elife-70779-fig8-data2.xlsx-Raw_enrichment_results-Unnamed_2855
Caption: of the adjusted p-value of each term. See also Figure 8—source data 1 and **Figure 8—source data 2**  Enrichment results of the genes in the consensus module (colored ‘turquoise’)

Genes (26): GEMIN7, U2AF1, SPIN2B, PCNT, DNAL4, KRABD4, VSTM2L, ZNF528, UBL4A, SHANK3, PNMA6F, PHF20, PDZD4, ADSL, SBF1, CFAP410, CLCN5, SPRY3, RBM12, PPP6R2, TEF, DNASE1L1, CITED1, TFF3, SNAP29, RBBP7
Column: elife-70779-fig8-data2.xlsx-Raw_enrichment_results-Unnamed_2856
Caption: of the adjusted p-value of each term. See also Figure 8—source data 1 and **Figure 8—source data 2**  Enrichment results of the genes in the consensus module (colored ‘turquoise’)

Genes (26): ATP6AP1, TTI1, DNASE1L1, NPTXR, PLCXD1, P2RX6, EPB41L1, IL17RA, PPP1R37, TRPM2, RRP1B, NUDT10, SLC37A1, SLC25A17, PHF20, SBF1, ZFP92, ZXDB, CSDC2, PABPC1L2B, MAPK8IP2, ZNF534, G6PD, REPS2, ZFY, SLC9A7
Column: elife-70779-fig8-data2.xlsx-Raw_enrichment_results-Unnamed_2857
Caption: of the adjusted p-value of each term. See also Figure 8—source data 1 and **Figure 8—source data 2**  Enrichment results of the genes in the consensus module (colored ‘turquoise’)

Genes (25): ST13, CDK16, IKBKG, SLC7A4, NKPD1, PABPC1L2A, DLGAP4, GDI1, SUMO3, EPB41L1, NHS, CBX6, SHANK3, WDR4, ATP6AP1, ARHGEF9, MAPK8IP2, ATP2B3, ASMTL, NUDT11, SLC32A1, PDXK, DESI1, TMEM121B, ZNF28
Column: elife-70779-fig8-data2.xlsx-Raw_enrichment_results-Unnamed_2858
Caption: of the adjusted p-value of each term. See also Figure 8—source data 1 and **Figure 8—source data 2**  Enrichment results of the genes in the consensus module (colored ‘turquoise’)

Genes (26): PNCK, SHANK3, CBX7, ZNF468, GDI1, L3MBTL2, MEI1, PKNOX1, SLX9, DLGAP4, UBL4A, GATD3, DKC1, DSN1, TMEM191C, PLCXD1, BLOC1S3, USP11, RAI2, GSPT2, ACTR5, PEX26, AMER1, CHIC1, ASMT, DDX3Y
Column: elife-70779-fig8-data2.xlsx-Raw_enrichment_results-Unnamed_2859
Caption: of the adjusted p-value of each term. See also Figure 8—source data 1 and **Figure 8—source data 2**  Enrichment results of the genes in the consensus module (colored ‘turquoise’)

Genes (26): ZNF845, ASMTL, SLC16A2, G6PD, AIRE, SYNGR1, SREBF2, TUBA8, UBE2L3, SRC, ZNF41, MAGED1, PPP1R16B, UBL4A, U2AF1, NDRG3, PDZD4, ASB12, PLCXD1, SCML2, EXOC3L2, ADARB1, RANGAP1, TMSB4Y, ARSL, MPP1
Column: elife-70779-fig8-data2.xlsx-Raw_enrichment_results-Unnamed_2860
Caption: of the adjusted p-value of each term. See also Figure 8—source data 1 and **Figure 8—source data 2**  Enrichment results of the genes in the consensus module (colored ‘turquoise’)

Genes (25): L1CAM, FAM156A, ZC3H7B, G6PD, RLIM, BRCC3, ZC4H2, CDKL5, MGAT3, KDM5D, CFAP410, YPEL1, SACK1D, BLCAP, SYN1, TNFRSF13C, TMEM191B, MYADM, ASMT, RRP1B, DSN1, PCBP3, ARSF, IKBKG, MARK4
Column: elife-70779-fig8-data2.xlsx-Raw_enrichment_results-Unnamed_2861
Caption: of the adjusted p-value of each term. See also Figure 8—source data 1 and **Figure 8—source data 2**  Enrichment results of the genes in the consensus module (colored ‘turquoise’)

Genes (25): NEXMIF, IKBKG, NLGN4X, DGCR6, TOP1, SEPTIN3, RAB39B, MIEF1, ERCC2, PDXK, DNASE1L1, ARSL, TEF, TSPYL2, COL6A1, ELK1, TRPM2, PDHA1, NNAT, ZC3H12B, BLCAP, MAPK1, STS, PRKCG, DKC1
Column: elife-70779-fig8-data2.xlsx-Raw_enrichment_results-Unnamed_2862
Caption: of the adjusted p-value of each term. See also Figure 8—source data 1 and **Figure 8—source data 2**  Enrichment results of the genes in the consensus module (colored ‘turquoise’)

Genes (25): SH3KBP1, SUMO3, ATP6AP1, TCF20, TMLHE, MPP1, ADSL, GATD3, PTPRT, CSDC2, PPM1F, STS, POLR1G, CACNG7, ZNF630, DKC1, SHROOM2, AR, VSTM2L, NNAT, DGCR2, ARSF, FGD1, FTCD, ZDHHC15
Column: elife-70779-fig8-data2.xlsx-Raw_enrichment_results-Unnamed_2863
Caption: of the adjusted p-value of each term. See also Figure 8—source data 1 and **Figure 8—source data 2**  Enrichment results of the genes in the consensus module (colored ‘turquoise’)

Genes (25): MSL3, AIRE, ZNF280B, NLGN4X, MAGED2, FTSJ1, GDI1, CACNG8, FOSB, SPATC1L, SPRY3, RRP7A, MPP1, SLX9, BRCC3, DESI1, SRSF6, TTI1, PJA1, MAGEE2, SHROOM2, CLTCL1, VSTM2L, SLC25A17, MAP7D2
Column: elife-70779-fig8-data2.xlsx-Raw_enrichment_results-Unnamed_2864
Caption: of the adjusted p-value of each term. See also Figure 8—source data 1 and **Figure 8—source data 2**  Enrichment results of the genes in the consensus module (colored ‘turquoise’)

Genes (25): UBL4A, ZFY, MBOAT7, RSPH14, MAGEE1, CLCN4, RAB39B, STS, CFAP410, TTI1, ADARB1, PACSIN2, BRCC3, SLC32A1, TRO, DLG3, L3MBTL1, RTN2, ST13, FRMPD4, PCNT, PORCN, SEPTIN5, EIF1AX, MEI1
Column: elife-70779-fig8-data2.xlsx-Raw_enrichment_results-Unnamed_2865
Caption: of the adjusted p-value of each term. See also Figure 8—source data 1 and **Figure 8—source data 2**  Enrichment results of the genes in the consensus module (colored ‘turquoise’)

Genes (25): SLC32A1, L3MBTL2, OPA3, HCCS, PCBP3, RAB39B, TOX2, G6PD, PRPS2, LILRB5, ZMYM3, GNAZ, TTLL1, GNB1L, PPP1R16B, CNKSR2, IL17RA, USP9Y, TRPM2, SHROOM2, TMLHE, ATRX, EBP, SREBF2, MAGEH1
Column: elife-70779-fig8-data2.xlsx-Raw_enrichment_results-Unnamed_2866
Caption: of the adjusted p-value of each term. See also Figure 8—source data 1 and **Figure 8—source data 2**  Enrichment results of the genes in the consensus module (colored ‘turquoise’)

Genes (25): PGK1, IKBKG, ACTR5, GDAP1L1, KLHL34, MCAT, LENG9, BCR, TBC1D25, ZFY, CLCN4, RANGAP1, TNFRSF13C, DDX3Y, SPRY3, TMEM121B, COL6A1, NONO, SUMO3, SACK1D, USP51, TRAPPC2, RTL10, QPCTL, MSL3
Column: elife-70779-fig8-data2.xlsx-Raw_enrichment_results-Unnamed_2867
Caption: of the adjusted p-value of each term. See also Figure 8—source data 1 and **Figure 8—source data 2**  Enrichment results of the genes in the consensus module (colored ‘turquoise’)

Genes (24): SMIM45, DKC1, FRMPD4, HCCS, PEX26, MBTPS2, FTCD, ZC3H7B, WDR13, UTY, FITM2, SLX9, GP6, DMWD, TTLL12, RPS6KA6, PPP1R16B, DRICH1, GLRA2, NHSL2, TOP1, ARVCF, ZFY, UBQLN2
Column: elife-70779-fig8-data2.xlsx-Raw_enrichment_results-Unnamed_2868
Caption: of the adjusted p-value of each term. See also Figure 8—source data 1 and **Figure 8—source data 2**  Enrichment results of the genes in the consensus module (colored ‘turquoise’)

Genes (24): TTPAL, MYPOP, MSL3, AP1S2, TEF, PCSK1N, PTCHD1, TUBA8, SPIN2B, BRCC3, TMSB4Y, VPREB3, SPATC1L, MPPED1, DDX3Y, RDH13, TANGO2, SACK1D, ADARB1, SEPTIN3, CITED1, PRPS2, PTPRT, ZNF711
Column: elife-70779-fig8-data2.xlsx-Raw_enrichment_results-Unnamed_2869
Caption: of the adjusted p-value of each term. See also Figure 8—source data 1 and **Figure 8—source data 2**  Enrichment results of the genes in the consensus module (colored ‘turquoise’)

Genes (25): CHM, UTY, ACOT9, SERINC3, SLC35A2, PCNT, SULT4A1, RAB39B, SRSF6, NOVA2, TRAPPC2, CSDC2, EPS8L1, SYAP1, TMEM191B, PABPC1L2B, NLGN4Y, CCDC188, SLC2A11, DDX3Y, PCBP3, TCF20, TOP1, FRMPD4, ZXDB
Column: elife-70779-fig8-data2.xlsx-Raw_enrichment_results-Unnamed_2870
Caption: of the adjusted p-value of each term. See also Figure 8—source data 1 and **Figure 8—source data 2**  Enrichment results of the genes in the consensus module (colored ‘turquoise’)

Genes (24): CABIN1, RBBP7, PRPS2, PABPC1L2A, TMLHE, DESI1, RRP7A, RTN4R, DGCR6, GLRA2, ARHGEF9, L3MBTL1, EIF2S3, TMSB4Y, IGFL4, PTPRT, COL6A1, IL17RA, PKIG, PNPLA5, PPP1R12C, PIM2, NAP1L3, KDM5D
Column: elife-70779-fig8-data2.xlsx-Raw_enrichment_results-Unnamed_2871
Caption: of the adjusted p-value of each term. See also Figure 8—source data 1 and **Figure 8—source data 2**  Enrichment results of the genes in the consensus module (colored ‘turquoise’)

Genes (23): NAP1L2, AMER1, TMEM121B, TOX2, ZNF74, TRAPPC2, KCNK15, KDM5D, PACSIN2, SRSF6, PNPLA3, DGCR2, OTUD5, AP1S2, SYT5, FAM133A, PDK3, MEI1, SPRY3, PPP5C, ADORA2A, REPS2, FTCD
Column: elife-70779-fig8-data2.xlsx-Raw_enrichment_results-Unnamed_2872
Caption: of the adjusted p-value of each term. See also Figure 8—source data 1 and **Figure 8—source data 2**  Enrichment results of the genes in the consensus module (colored ‘turquoise’)

Genes (22): L3MBTL1, TTLL1, DIAPH2, SCARF2, SREBF2, ZFY, PEX26, SPATC1L, PNMA8C, UPB1, RIMS4, SAMM50, SYAP1, LANCL3, GDAP1L1, KCND1, PPP6R1, NHS, ASB12, CLTCL1, AP1S2, RLIM
Column: elife-70779-fig8-data2.xlsx-Raw_enrichment_results-Unnamed_2873
Caption: of the adjusted p-value of each term. See also Figure 8—source data 1 and **Figure 8—source data 2**  Enrichment results of the genes in the consensus module (colored ‘turquoise’)

Genes (21): TOX2, KLHL22, PNMA8A, ZC4H2, RBBP7, GRIPAP1, MCAT, BRSK1, XK, YWHAB, SEPTIN5, PARVB, PCNT, TUBA8, RAI2, SYAP1, PCDH19, ZDHHC15, TNFRSF13C, SGSM1, FITM2
Column: elife-70779-fig8-data2.xlsx-Raw_enrichment_results-Unnamed_2874
Caption: of the adjusted p-value of each term. See also Figure 8—source data 1 and **Figure 8—source data 2**  Enrichment results of the genes in the consensus module (colored ‘turquoise’)

Genes (22): IL17RA, SHISAL1, CSTF2, GDAP1L1, RBBP7, PNMA8B, TOMM34, IL11, DYNLT3, TFE3, SCML2, SMIM45, DDX3Y, TTPAL, ZC3H12B, TMEM191B, GRK3, PI4KA, GNB1L, MAGEE1, TTLL12, REPS2
Column: elife-70779-fig8-data2.xlsx-Raw_enrichment_results-Unnamed_2875
Caption: of the adjusted p-value of each term. See also Figure 8—source data 1 and **Figure 8—source data 2**  Enrichment results of the genes in the consensus module (colored ‘turquoise’)

Genes (22): TSPAN7, AR, REPS2, TRMT2B, UTY, SEZ6L, RTL6, SYS1, TMEM121B, DGCR6, CCDC120, ATRX, SERPIND1, SEPTIN3, CALM3, SERINC3, CDKL5, UBE2S, MPPED1, RTL10, FITM2, NHS
Column: elife-70779-fig8-data2.xlsx-Raw_enrichment_results-Unnamed_2876
Caption: of the adjusted p-value of each term. See also Figure 8—source data 1 and **Figure 8—source data 2**  Enrichment results of the genes in the consensus module (colored ‘turquoise’)

Genes (22): SULT4A1, RS1, DRP2, ARVCF, NUP50, PEX26, TCF20, WDR45, PIGT, DGCR2, PKIG, PGK1, TMSB4Y, SNAP29, ATP6AP2, NHS, TTPAL, RAI2, DACT3, ASPHD2, ZNF628, PJA1
Column: elife-70779-fig8-data2.xlsx-Raw_enrichment_results-Unnamed_2877
Caption: of the adjusted p-value of each term. See also Figure 8—source data 1 and **Figure 8—source data 2**  Enrichment results of the genes in the consensus module (colored ‘turquoise’)

Genes (22): RAI2, RRP7A, CLTCL1, CCDC106, HPS4, NLGN4Y, STRN4, RPS6KA6, WFDC2, MAGIX, SIRAL2, PNPLA5, KCNK15, NALF2, SCML2, SERINC3, CASK, PDHA1, P2RX6, TIMM8A, TANGO2, TUBA8
Column: elife-70779-fig8-data2.xlsx-Raw_enrichment_results-Unnamed_2878
Caption: of the adjusted p-value of each term. See also Figure 8—source data 1 and **Figure 8—source data 2**  Enrichment results of the genes in the consensus module (colored ‘turquoise’)

Genes (22): KRABD4, EPN1, FKRP, PKIG, CDKL5, MN1, SLC7A4, SYP, TMEM191B, KDM5D, ACOT8, GLA, SH3KBP1, RIMS4, HDX, DLG3, PACSIN2, GTSE1, SEPTIN5, SCML2, PNPLA3, CCDC188
Column: elife-70779-fig8-data2.xlsx-Raw_enrichment_results-Unnamed_2879
Caption: of the adjusted p-value of each term. See also Figure 8—source data 1 and **Figure 8—source data 2**  Enrichment results of the genes in the consensus module (colored ‘turquoise’)

Genes (21): TMEM191C, ZSWIM3, CDKL5, CERK, SLC9A7, CACNA1F, GNB1L, APOOL, ZMYM3, SAMM50, DGCR6, ARMCX1, RTN4R, ARHGAP35, YWHAB, MAP7D2, ZSCAN5B, KCNK15, PPEF1, PITPNB, TTLL1
Column: elife-70779-fig8-data2.xlsx-Raw_enrichment_results-Unnamed_2880
Caption: of the adjusted p-value of each term. See also Figure 8—source data 1 and **Figure 8—source data 2**  Enrichment results of the genes in the consensus module (colored ‘turquoise’)

Genes (20): NONO, RIMS4, TBC1D22A, CDK16, ZSCAN5A, DGCR2, NPAS1, ARMCX3, PPP1R3F, EIF1AX, MCAT, PARVB, PDHA1, ZNF74, ZNF711, XBP1, RTL10, UBE2L3, TOMM34, CTSA
Column: elife-70779-fig8-data2.xlsx-Raw_enrichment_results-Unnamed_2881
Caption: of the adjusted p-value of each term. See also Figure 8—source data 1 and **Figure 8—source data 2**  Enrichment results of the genes in the consensus module (colored ‘turquoise’)

Genes (20): KREMEN1, NHSL2, SHISAL1, BBC3, ZNF335, SH3KBP1, YPEL1, TAFA5, KCNS1, CLTCL1, CHM, USP27X, ARMCX2, SCARF2, ZNF582, CNKSR2, ARVCF, USP11, YWHAB, TTLL12
Column: elife-70779-fig8-data2.xlsx-Raw_enrichment_results-Unnamed_2882
Caption: of the adjusted p-value of each term. See also Figure 8—source data 1 and **Figure 8—source data 2**  Enrichment results of the genes in the consensus module (colored ‘turquoise’)

Genes (19): SLC12A5, KLHL34, SYS1, ALG12, SEPTIN5, MPPED1, MAPK1, MAP7D2, ZNF41, MEIS3, RTL6, TOMM34, CLCN5, RASL10A, NAP1L3, KLHL22, TANGO2, RTL5, ZNF667
Column: elife-70779-fig8-data2.xlsx-Raw_enrichment_results-Unnamed_2883
Caption: of the adjusted p-value of each term. See also Figure 8—source data 1 and **Figure 8—source data 2**  Enrichment results of the genes in the consensus module (colored ‘turquoise’)

Genes (20): CCDC188, AP1B1, CITED1, NUDT10, MBTPS2, FAM133A, MOV10L1, NUP50, PIGT, GNB1L, CDH22, ZFP28, EIF1AX, KCNS1, TMSB15A, SLC8A2, SYN1, PI4KA, SULT4A1, PPM1F
Column: elife-70779-fig8-data2.xlsx-Raw_enrichment_results-Unnamed_2884
Caption: of the adjusted p-value of each term. See also Figure 8—source data 1 and **Figure 8—source data 2**  Enrichment results of the genes in the consensus module (colored ‘turquoise’)

Genes (20): PNPLA5, RTN4R, NUDT11, TP53RK, ZNF280B, SYS1, NEFH, SIRAL2, ARMCX5, KPTN, PABPC1L2B, PTCHD1, SERPIND1, CNKSR2, PANX2, WFDC2, RTL10, ZNF470, DIAPH2, ELK1
Column: elife-70779-fig8-data2.xlsx-Raw_enrichment_results-Unnamed_2885
Caption: of the adjusted p-value of each term. See also Figure 8—source data 1 and **Figure 8—source data 2**  Enrichment results of the genes in the consensus module (colored ‘turquoise’)

Genes (20): PCDH19, RSPH14, SMIM17, GPRASP1, PABPC1L2A, PNPLA3, GSPT2, THOC5, KLHL34, SNAP29, ZNF630, DENND6B, ARVCF, ZNF74, PIGT, SULF2, GTSE1, ACOT8, NAPA, ACOT9
Column: elife-70779-fig8-data2.xlsx-Raw_enrichment_results-Unnamed_2886
Caption: of the adjusted p-value of each term. See also Figure 8—source data 1 and **Figure 8—source data 2**  Enrichment results of the genes in the consensus module (colored ‘turquoise’)

Genes (20): PPP6R2, MBTPS2, GNAZ, FTSJ1, ZNF835, PTGIS, ZSWIM3, EIF2S3, ZNF541, TANGO2, NIPSNAP1, SCARF2, SAMM50, P2RX6, GPRASP2, WFDC2, NAP1L2, MAGED1, CERK, CSTF2
Column: elife-70779-fig8-data2.xlsx-Raw_enrichment_results-Unnamed_2887
Caption: of the adjusted p-value of each term. See also Figure 8—source data 1 and **Figure 8—source data 2**  Enrichment results of the genes in the consensus module (colored ‘turquoise’)

Genes (20): BCR, TBC1D22A, SBF1, KLHL22, ZSWIM9, NF2, SLC7A4, B4GALT5, ACOT8, GPRASP3, CHIC1, PEG3, CTSA, PTCHD1, PDK3, PORCN, TRMT2B, MAGED4B, PARVB, CCDC188
Column: elife-70779-fig8-data2.xlsx-Raw_enrichment_results-Unnamed_2888
Caption: of the adjusted p-value of each term. See also Figure 8—source data 1 and **Figure 8—source data 2**  Enrichment results of the genes in the consensus module (colored ‘turquoise’)

Genes (20): SLC16A2, CABP7, ZSWIM3, ZNF335, TMEM35A, SHISAL1, BEX1, MAPK8IP2, TAFA5, RTN4R, EBP, FAM156A, SPATA2, DRICH1, PI4KA, ZNF304, TMEM191C, TMEM143, LANCL3, ACOT9
Column: elife-70779-fig8-data2.xlsx-Raw_enrichment_results-Unnamed_2889
Caption: of the adjusted p-value of each term. See also Figure 8—source data 1 and **Figure 8—source data 2**  Enrichment results of the genes in the consensus module (colored ‘turquoise’)

Genes (20): GPR173, RTL6, CTSA, TBC1D25, SYNGR4, DRP2, EIF2S3, CCDC157, ZNF74, UBE2L3, BCAS4, ZNF749, ALG12, SERPIND1, SLC12A5, VPREB3, SHANK3, XK, TCEAL1, RLIM
Column: elife-70779-fig8-data2.xlsx-Raw_enrichment_results-Unnamed_2890
Caption: of the adjusted p-value of each term. See also Figure 8—source data 1 and **Figure 8—source data 2**  Enrichment results of the genes in the consensus module (colored ‘turquoise’)

Genes (19): ZNF335, TIMM8A, ADNP, NUP50, SCARF2, CDH22, DYNLT3, TSPYL2, RNF215, NEXMIF, WDR13, MOV10L1, SNAP29, ZNF772, PDK3, GRIN2D, YPEL1, SLC2A11, PLCXD1
Column: elife-70779-fig8-data2.xlsx-Raw_enrichment_results-Unnamed_2891
Caption: of the adjusted p-value of each term. See also Figure 8—source data 1 and **Figure 8—source data 2**  Enrichment results of the genes in the consensus module (colored ‘turquoise’)

Genes (21): TP53RK, P2RX6, ASMTL, TAB3, KCNJ14, ZDHHC15, ZNF549, PANX2, MOCS3, CABIN1, PCSK1N, SEC14L4, IQSEC2, LANCL3, TSPAN7, PI4KA, SIRAL2, GLA, RAB9B, SLC12A5, MAPK1
Column: elife-70779-fig8-data2.xlsx-Raw_enrichment_results-Unnamed_2892
Caption: of the adjusted p-value of each term. See also Figure 8—source data 1 and **Figure 8—source data 2**  Enrichment results of the genes in the consensus module (colored ‘turquoise’)

Genes (21): DENND6B, ADORA2A, ARMCX1, LANCL3, KCNG1, CDH22, ZCCHC18, FGD1, XK, SLC7A4, GTSE1, SULF2, CYTH2, SLC35A2, SERPIND1, PPM1F, MAGEE2, ZNF416, ATP6AP2, SEC14L6, SHROOM2
Column: elife-70779-fig8-data2.xlsx-Raw_enrichment_results-Unnamed_2893
Caption: of the adjusted p-value of each term. See also Figure 8—source data 1 and **Figure 8—source data 2**  Enrichment results of the genes in the consensus module (colored ‘turquoise’)

Genes (21): SBF1, RADX, ARMCX3, LMTK3, ZNF280B, TMEM191C, XK, ATP9A, ZIK1, PIM2, MAGED2, UPB1, CASK, SNAP29, DYNLT3, MAGEE1, KCNB1, SLC35E4, CLCN4, CERK, TP53RK
Column: elife-70779-fig8-data2.xlsx-Raw_enrichment_results-Unnamed_2894
Caption: of the adjusted p-value of each term. See also Figure 8—source data 1 and **Figure 8—source data 2**  Enrichment results of the genes in the consensus module (colored ‘turquoise’)

Genes (20): UBE2L3, SGSM1, P2RX6, ZFP64, TRO, PTGIS, TSPAN7, SULT2B1, RSPH14, KRABD4, TBC1D8B, TBC1D22A, OSBP2, MAPK8IP2, SULF2, HCCS, ZNF530, ATRX, OTUD5, ARMCX2
Column: elife-70779-fig8-data2.xlsx-Raw_enrichment_results-Unnamed_2895
Caption: of the adjusted p-value of each term. See also Figure 8—source data 1 and **Figure 8—source data 2**  Enrichment results of the genes in the consensus module (colored ‘turquoise’)

Genes (20): SPHK2, TSHZ2, GRK3, PGK1, KCND1, MSL3, BEX5, SLC9A7, INPP5J, ZNF134, USP51, TAFA5, YPEL1, ATP6AP2, SLC7A4, GNAZ, B4GALT5, SHANK3, PRPS1, KCNB1
Column: elife-70779-fig8-data2.xlsx-Raw_enrichment_results-Unnamed_2896
Caption: of the adjusted p-value of each term. See also Figure 8—source data 1 and **Figure 8—source data 2**  Enrichment results of the genes in the consensus module (colored ‘turquoise’)

Genes (20): CYP24A1, MAPK1, RPS6KA6, TSC22D3, UBQLN2, CASK, BCR, TMSB15A, GRIPAP1, TMEM191C, ZNF551, PTGIS, ACR, CDK16, DRG1, SEZ6L, FRMPD4, DBP, ALG12, SPATA2
Column: elife-70779-fig8-data2.xlsx-Raw_enrichment_results-Unnamed_2897
Caption: of the adjusted p-value of each term. See also Figure 8—source data 1 and **Figure 8—source data 2**  Enrichment results of the genes in the consensus module (colored ‘turquoise’)

Genes (20): KRABD4, DOK5, BCAS4, UBE2L3, ZNF154, PRPS2, ASPHD2, ACSL4, USP11, B4GALT5, SPIN3, ARMCX5, MOV10L1, PLCXD1, CA11, TFE3, EIF4ENIF1, HDX, VPREB3, PPM1F
Column: elife-70779-fig8-data2.xlsx-Raw_enrichment_results-Unnamed_2898
Caption: of the adjusted p-value of each term. See also Figure 8—source data 1 and **Figure 8—source data 2**  Enrichment results of the genes in the consensus module (colored ‘turquoise’)

Genes (20): ZNF41, ASMTL, ADNP, TRAPPC2, SPATA2, YPEL1, CBLN4, SLC2A11, CCDC120, HPS4, GPRASP1, PANX2, APOOL, ZNF280B, RTL9, ZNF671, SPIN2B, SLC9A7, FUT1, PISD
Column: elife-70779-fig8-data2.xlsx-Raw_enrichment_results-Unnamed_2899
Caption: of the adjusted p-value of each term. See also Figure 8—source data 1 and **Figure 8—source data 2**  Enrichment results of the genes in the consensus module (colored ‘turquoise’)

Genes (20): PAK3, MOCS3, AURKA, CABIN1, GPRASP2, ZNF711, ZNF587B, MAPK1, GLRA2, TULP2, RSPH14, DENND6B, PRR14L, SYN1, ZXDB, MN1, WDR45, BCAS4, ASMT, CDK16
Column: elife-70779-fig8-data2.xlsx-Raw_enrichment_results-Unnamed_2900
Caption: of the adjusted p-value of each term. See also Figure 8—source data 1 and **Figure 8—source data 2**  Enrichment results of the genes in the consensus module (colored ‘turquoise’)

Genes (20): TRPC5, DHDH, GPRASP3, KCNG1, PPM1F, ADNP, ZNF814, CSTF1, ARHGEF9, ADORA2A, USP11, ELK1, GNAZ, PITPNB, PPP6R2, NAP1L3, CLTRN, DEPDC5, STS, MAGIX
Column: elife-70779-fig8-data2.xlsx-Raw_enrichment_results-Unnamed_2901
Caption: of the adjusted p-value of each term. See also Figure 8—source data 1 and **Figure 8—source data 2**  Enrichment results of the genes in the consensus module (colored ‘turquoise’)

Genes (20): ZSCAN1, XBP1, ATP9A, ZNF280B, SBF1, SYP, SHROOM2, AMER1, FAM209B, YWHAH, FAM133A, UPB1, AP1S2, ZNF630, HTR2C, LHB, BEX1, MOCS3, ZNF41, BCR
Column: elife-70779-fig8-data2.xlsx-Raw_enrichment_results-Unnamed_2902
Caption: of the adjusted p-value of each term. See also Figure 8—source data 1 and **Figure 8—source data 2**  Enrichment results of the genes in the consensus module (colored ‘turquoise’)

Genes (20): ZFP64, KCNG1, IL13RA2, RSPH14, FTSJ1, MAPK8IP2, RAB40A, DIAPH2, ASB12, RAE1, SYN1, SGSM1, ZSCAN18, HCCS, CACNA1F, RFPL2, LIN7B, KREMEN1, VPREB3, SYAP1
Column: elife-70779-fig8-data2.xlsx-Raw_enrichment_results-Unnamed_2903
Caption: of the adjusted p-value of each term. See also Figure 8—source data 1 and **Figure 8—source data 2**  Enrichment results of the genes in the consensus module (colored ‘turquoise’)

Genes (20): RAB22A, ATP9A, SHANK3, RASL10A, SLC2A11, GRK3, RBBP7, PORCN, SYN3, PPP1R3F, ZNF329, ZC4H2, KLHL13, GNAZ, TSHZ2, ELK1, C19orf73, MSL3, TCEAL1, PCDH19
Column: elife-70779-fig8-data2.xlsx-Raw_enrichment_results-Unnamed_2904
Caption: of the adjusted p-value of each term. See also Figure 8—source data 1 and **Figure 8—source data 2**  Enrichment results of the genes in the consensus module (colored ‘turquoise’)

Genes (21): RAB9B, USP27X, ZNF630, CYP24A1, EBP, BCR, SEZ6L, WDR44, REPS2, AP1B1, ZC3H12B, PLCXD1, FTSJ1, ZNF544, CABIN1, VAPB, FRMPD4, ZFP64, PPFIA3, TRMT2B, TOM1
Column: elife-70779-fig8-data2.xlsx-Raw_enrichment_results-Unnamed_2905
Caption: of the adjusted p-value of each term. See also Figure 8—source data 1 and **Figure 8—source data 2**  Enrichment results of the genes in the consensus module (colored ‘turquoise’)

Genes (21): ZCCHC12, CLCN5, TIMM8A, RASD2, DRICH1, PORCN, NHS, ERVK3-1, FTSJ1, NEFH, PRPS2, ASMTL, TSHZ2, ADORA2A, TBC1D25, SLC17A7, ASPHD2, AR, ZCCHC18, GNAS, DOK5
Column: elife-70779-fig8-data2.xlsx-Raw_enrichment_results-Unnamed_2906
Caption: of the adjusted p-value of each term. See also Figure 8—source data 1 and **Figure 8—source data 2**  Enrichment results of the genes in the consensus module (colored ‘turquoise’)

Genes (21): RAI2, NIPSNAP1, RADX, PGRMC1, SCAF1, WDR13, UPB1, HPS4, GLA, CBLN4, NUDT10, TRAPPC2, CYP24A1, EDN3, PJA1, VPREB3, ASMT, ZSCAN22, EBP, PORCN, RBFOX2
Column: elife-70779-fig8-data2.xlsx-Raw_enrichment_results-Unnamed_2907
Caption: of the adjusted p-value of each term. See also Figure 8—source data 1 and **Figure 8—source data 2**  Enrichment results of the genes in the consensus module (colored ‘turquoise’)

Genes (21): SLC2A11, STS, RNF128, DOK5, NF2, SCML2, EBP, TBC1D25, ZNF584, FOXRED2, LSM14B, GLRA2, NALF2, NUDT11, ARMCX2, AURKA, PCSK1N, SGSM1, PRMT1, NKRF, MN1
Column: elife-70779-fig8-data2.xlsx-Raw_enrichment_results-Unnamed_2908
Caption: of the adjusted p-value of each term. See also Figure 8—source data 1 and **Figure 8—source data 2**  Enrichment results of the genes in the consensus module (colored ‘turquoise’)

Genes (21): SS18L1, CDKL5, TBC1D8B, GSPT2, SLC35A2, DLG3, CPT1C, GRK3, BEX5, AP1S2, CABIN1, SHROOM2, PITPNB, ZNF132, CABP7, WDR13, TBC1D25, CACNG2, CSTF1, SEPTIN6, CBLN4
Column: elife-70779-fig8-data2.xlsx-Raw_enrichment_results-Unnamed_2909
Caption: of the adjusted p-value of each term. See also Figure 8—source data 1 and **Figure 8—source data 2**  Enrichment results of the genes in the consensus module (colored ‘turquoise’)

Genes (21): ZMYM3, SYAP1, AP2A1, WDR13, HCCS, RS1, PIM2, XBP1, SEZ6L, FRMPD3, ADORA2A, ZNF324B, CCDC157, TMSB15A, AURKA, FAM209B, HRH3, PVALB, MAGED4B, UPF3B, PCSK1N
Column: elife-70779-fig8-data2.xlsx-Raw_enrichment_results-Unnamed_2910
Caption: of the adjusted p-value of each term. See also Figure 8—source data 1 and **Figure 8—source data 2**  Enrichment results of the genes in the consensus module (colored ‘turquoise’)

Genes (21): OTUD5, PRPS1, CABLES2, RNF113A, NONO, ASPHD2, KCTD17, PDHA1, RBBP7, UPB1, CSTF1, SLC35A2, RAE1, ARMCX5, MSL3, ZNF324, PCSK1N, KREMEN1, ATF5, RNF215, FAM156A
Column: elife-70779-fig8-data2.xlsx-Raw_enrichment_results-Unnamed_2911
Caption: of the adjusted p-value of each term. See also Figure 8—source data 1 and **Figure 8—source data 2**  Enrichment results of the genes in the consensus module (colored ‘turquoise’)

Genes (21): SH3KBP1, ZBTB45, ZNF473, NHSL2, TMPRSS6, SEC14L4, GPRASP1, FAM209B, SGSM1, HPS4, GID8, REPS2, GPR173, SLC35A2, RHOXF1, PIM2, PMEPA1, TSC22D3, RASL10A, KCND1, FRMPD4
Column: elife-70779-fig8-data2.xlsx-Raw_enrichment_results-Unnamed_2912
Caption: of the adjusted p-value of each term. See also Figure 8—source data 1 and **Figure 8—source data 2**  Enrichment results of the genes in the consensus module (colored ‘turquoise’)

Genes (21): MAP7D2, KCNC3, RTL5, GPRASP2, CHRNA4, AP1B1, MN1, SSTR3, ACSL4, NHS, PRPS2, TSPYL2, RAB22A, GRIPAP1, GRK3, PIM2, OTUD5, ZCCHC3, TMEM255A, RAE1, SEC14L6
Column: elife-70779-fig8-data2.xlsx-Raw_enrichment_results-Unnamed_2913
Caption: of the adjusted p-value of each term. See also Figure 8—source data 1 and **Figure 8—source data 2**  Enrichment results of the genes in the consensus module (colored ‘turquoise’)

Genes (21): RAI2, ELFN2, KCND1, NRSN2, VAPB, TRAPPC2, C1GALT1C1, PMEPA1, OTUD5, IQSEC2, NEFH, GPRASP3, SEZ6L, CITED1, EIF1AX, TFE3, PITPNB, SLC35E4, PAK3, KCNQ2, GARIN5A
Column: elife-70779-fig8-data2.xlsx-Raw_enrichment_results-Unnamed_2914
Caption: of the adjusted p-value of each term. See also Figure 8—source data 1 and **Figure 8—source data 2**  Enrichment results of the genes in the consensus module (colored ‘turquoise’)

Genes (21): DCX, GRIA3, BEX1, PABPC1L2B, TRIB3, ASPHD2, THOC5, OSBP2, GRIPAP1, RAB22A, XBP1, CNKSR2, EEF1A2, PDXP, CCDC120, GLRA2, GNAS, WNK3, KCND1, SCML2, ASPDH
Column: elife-70779-fig8-data2.xlsx-Raw_enrichment_results-Unnamed_2915
Caption: of the adjusted p-value of each term. See also Figure 8—source data 1 and **Figure 8—source data 2**  Enrichment results of the genes in the consensus module (colored ‘turquoise’)

Genes (21): LRRC4B, CDKL5, TFE3, EDN3, XIAP, HPS4, NIPSNAP1, STMN3, VAPB, TRPC5, GCAT, RAB40A, KLHL34, AP1S2, FGD1, DRG1, WDR45, PABPC1L2A, CSNK2A1, GRIPAP1, KREMEN1
Column: elife-70779-fig8-data2.xlsx-Raw_enrichment_results-Unnamed_2916
Caption: of the adjusted p-value of each term. See also Figure 8—source data 1 and **Figure 8—source data 2**  Enrichment results of the genes in the consensus module (colored ‘turquoise’)

Genes (21): EDN3, SRXN1, TCEAL1, SYAP1, CCDC120, RS1, MAGIX, MAGED2, NF2, DCAF12L2, SYT3, NAP1L2, GALR3, TFE3, LSM14B, MN1, HTR2C, EIF4ENIF1, DNAJC5, MBTPS2, RASL10A
Column: elife-70779-fig8-data2.xlsx-Raw_enrichment_results-Unnamed_2917
Caption: of the adjusted p-value of each term. See also Figure 8—source data 1 and **Figure 8—source data 2**  Enrichment results of the genes in the consensus module (colored ‘turquoise’)

Genes (21): WDR45, PTCHD1, SCRT2, SHANK1, IL13RA2, CABP7, CCDC120, ZNF512B, PITPNB, RAB9B, SYP, PDHA1, SMARCA1, RBBP7, TRO, AP1B1, CHIC1, LSM14B, PISD, ANKRD54, SS18L1
Column: elife-70779-fig8-data2.xlsx-Raw_enrichment_results-Unnamed_2918
Caption: of the adjusted p-value of each term. See also Figure 8—source data 1 and **Figure 8—source data 2**  Enrichment results of the genes in the consensus module (colored ‘turquoise’)

Genes (21): MAGEH1, SLC16A2, FAM110A, ZCCHC18, KLK5, KLHL13, ACOT9, EIF3L, CACNA1F, REPS2, WDR45, NEFH, OCRL, SAMD10, PRR14L, KREMEN1, HRH3, MAGIX, SS18L1, CCDC157, SH3KBP1
Column: elife-70779-fig8-data2.xlsx-Raw_enrichment_results-Unnamed_2919
Caption: of the adjusted p-value of each term. See also Figure 8—source data 1 and **Figure 8—source data 2**  Enrichment results of the genes in the consensus module (colored ‘turquoise’)

Paper: PMC9005191 (part 159 of 167)
